Gene lists read by software from the paper's tables and supplementary files (Rummagene). Names were converted to human gene symbols, whatever the organism studied; row order is not kept.

Genes (5): INPP1 HSPG2 INPP5J IMPA1 MIOX
Column: 12864_2013_5534_MOESM11_ESM.xlsx-Inositol_pathway_T_urticae-Unnamed_1
Caption: phosphate metabolism and some direct key enzymes were differentially expressed (Figure 4, Additional file **11**)  Additional file 11: T. urticae homologs of D. melanogaster enzymes involved in inositol-metabolism. (XLSX 11 KB)

Paper: PMC4046741
